Paper: PMC8604939
Gene lists read by software from the paper's tables and supplementary files (Rummagene). Names were converted to human gene symbols, whatever the organism studied; row order is not kept.

Column: 41467_2021_27004_MOESM5_ESM.xlsx-Supplementary_Data_3-Target; 41467_2021_27004_MOESM9_ESM.xlsx-Supplementary_Data_7-Target; 41467_2021_27004_MOESM11_ESM.xlsx-Supplementary_Data_9-Target
Caption: to the low rate of mutant recovery (for gene targeting efficiencies, see Supplementary Data **3**)  Supplementary Data 3
Genes (6): RAD51, XRCC5, XRCC6, FANCD2, FANCM, BRCA2

Column: 41467_2021_27004_MOESM8_ESM.xlsx-Supplementary_Data_6-Gene
Caption: and is most likely an orthologue of a human POLQ-like helicase HELQ (Supplementary Data **6**)  Supplementary Data 6
Genes (7): HELQ, POLQ, RECQL4, DDX60L, DDX60, HFM1, SKIC2
